Paper: PMC10654229
Source: Rummagene, which extracts columns of genes from supplementary tables. Genes are given as human symbols even where the study used another organism, and not in the table's order.

Column: mmc1.docx-1-Gene
Caption: Multimedia component 1
Genes (135): ABCB1, ABCC1, ABCG2, ABL1, ACE, ACHE, ACLY, ACP1, ADAM10, ADAM17, ADAMTS5, ADORA1, ADORA2A, ADORA3, ADRB1, ADRB3, AGTR1, AHR, AKR1A1, AKR1B1, AKR1B10, AKT1, AKT2, ALB, ALDH1A1, ALDH2, ALDH3A1, ALK, ALOX12, ALOX15, ALOX5, ALOX5AP, ALPL, ANPEP, APEX1, APP, AR, ARG1, ATM, ATP4A, ATR, AURKA, AURKB, AVPR2, BBOX1, BCHE, BCL2, BCL2L1, BMP1, BMP4, BMX, BRAF, BRD4, BTK, CA2, CA4, CACNA2D1, CALM1, CAPN1, CASP3, CASP7, CBR1, CCKBR, CCNA2, CCNB1, CCND1, CCND2, CCND3, CCNE1, CCR4, CD38, CDC25A, CDK1, CDK2, CDK4, CDK5, CDK6, CFD, CFTR, CHEK1, CHRM2, CHRM3, CHRNA7, CHUK, CMA1, CNR1, COMT, CPB2, CRHR1, CSF1R, CSK, CTRC, CTSB, CTSD, CTSK, CTSL, CTSS, CXCR1, CXCR2, CXCR4, CYP11B1, CYP11B2, CYP17A1, CYP19A1, CYP1A1, CYP1A2, CYP1B1, CYP2C19, CYP2C9, CYP2D6, CYP3A4, DBF4, DGAT1, DHFR, DHODH, DLG4, DNM1, DPP4, DRD5, DUSP3, DYRK1A, ECE1, EDNRA, EDNRB, EGFR, EGLN1, ENPEP, EP300, EPHA1, EPHA7, EPHB2, EPHB3, EPHX2, ERBB2, ERN1

Column: mmc1.docx-1-Gene_1
Caption: Multimedia component 1
Genes (135): ESR1, ESR2, ESRRA, EZR, F10, F2, F3, FABP1, FABP2, FABP3, FABP4, FABP5, FASN, FBP1, FDFT1, FDPS, FEN1, FGF1, FGF2, FGFR1, FGFR2, FLT1, FLT3, FOLH1, FUCA1, FYN, G6PD, GABRA1, GABRB2, GBA1, GLI1, GLI2, GLO1, GLUL, GNRHR, GRB2, GRIN2B, GRM1, GRM5, GSK3A, GSK3B, GSTK1, GSTP1, HCK, HDAC1, HDAC11, HDAC2, HDAC3, HDAC5, HDAC9, HIF1A, HMGCR, HNF4A, HPGDS, HPSE, HSD11B1, HSD11B2, HSD17B1, HSP90AA1, HSP90AB1, HSP90B1, HTR1A, HTR1B, HTR2A, HTR2C, HTR3A, HTR6, HTR7, ICAM1, IDH1, IGF1R, IGFBP3, IKBKB, IKBKG, IL2, IL6, IMPDH1, INSR, ITGA2B, ITGAL, ITGB2, ITGB3, ITK, JAK2, KCNH2, KCNMA1, KDM3A, KDM4B, KDM6B, KDR, KIT, KLK2, LAP3, LDHB, LGALS3, LIMK1, LRRK2, MAOB, MAP2K1, MAP4K2, MAPK1, MAPK14, MAPK3, MAPK8, MAPK9, MAPT, MC1R, MCL1, MDM2, MERTK, MET, MGLL, MGMT, MIF, MMP1, MMP12, MMP13, MMP14, MMP16, MMP2, MMP3, MMP7, MMP9, MPO, MTOR, MYLK, NAT1, NCEH1, NCOR2, NFE2L2, NFKB1, NGFR, NOS1, NOS2, NOX4

Column: mmc1.docx-1-Gene_2
Caption: Multimedia component 1
Genes (134): NR1H3, NR1H4, NR1I3, NR3C1, NR3C2, NTRK2, ODC1, OGA, OPRM1, P2RX7, PABPC1, PARP1, PDE4D, PDE5A, PDGFRA, PDGFRB, PDPK1, PFKFB3, PGF, PGR, PIK3CA, PIK3CB, PIK3CG, PIK3R1, PIM1, PLA2G1B, PLA2G2A, PLA2G7, PLAT, PLAU, PLEC, PLG, PLK1, POLA1, PON1, PPARA, PPARD, PPARG, PRKACA, PRKCA, PRKCB, PRKCE, PRKCZ, PRKDC, PSEN2, PTGER1, PTGER2, PTGER3, PTGER4, PTGES, PTGS1, PTGS2, PTK2, PTK2B, PTPN11, PTPRA, PTPRC, PTPRF, PTPRS, PYGL, RAF1, RELA, REN, RET, RGS4, ROCK1, ROCK2, RORA, RPS6KA1, RPS6KA2, RPS6KA3, RPS6KB1, RXRA, S1PR1, SCD, SERPINA6, SERPINE1, SHBG, SIRT1, SIRT2, SIRT3, SLC10A2, SLC15A1, SLC16A1, SLC22A12, SLC22A6, SLC5A1, SLC7A5, SNCA, SPHK1, SQLE, SRC, SRD5A1, SRD5A2, SREBF2, ST6GAL1, STAT3, STAT6, STS, SYK, TACR2, TBK1, TERT, TGFBR1, TH, THRB, TKT, TLR4, TLR9, TNF, TNFRSF1A, TNNI3, TNNT2, TOP1, TOP2A, TP53, TPMT, TRAP1, TRPC6, TRPV1, TSPO, TTR, TUBB1, TUBB3, TYMS, TYR, TYRO3, UGCG, VDR, VEGFA, XDH, XIAP, XPO1, YWHAG
